Gene lists read by software from the paper's tables and supplementary files (Rummagene). Names were converted to human gene symbols, whatever the organism studied; row order is not kept.

Genes (1306): USP38, LEPROTL1, PTPN11, USP16, GNE, RSL1D1, TPRKB, SELENOT, IL6ST, RPAP3, MIMS1, EPB41L2, C1orf52, CIAO2A, TVP23B, MORF4L1, MTMR9, GRPEL2, CHMP1B, RNF14, PUS3, EIF1AX, NEXMIF, ZNF22, CSTF1, G3BP1, AQR, IQCH, RAB21, ERCC8, DESI2, ENY2, SAV1, DCP1A, RASL10B, PI4K2B, MTPAP, GABRA5, CYB5B, PRIMPOL, ANAPC13, STAM, USP42, SRP19, SPAG9, PLAGL2, MAP2K1, CFAP298-TCP10L, ESF1, AP3M1, PPP3R1, PURB, AP1S2, HAUS3, MAP2K4, UBXN7, UBE2D4, CSGALNACT2, TSNAX, CAND1, EAPP, STX2, GPR157, ICAM1, AGPAT5, PKN2, SERBP1, NSUN3, GTF2H1, NOTCH4, SYDE2, GGCT, TRIAP1, UHMK1, THAP1, GADD45A, MAP1LC3B, C2orf69, ZNF77, CSNK1G3, ZNF718, RPH3AL, CPNE4, AGMO, MED20, CHML, DGKI, CXCL14, SNX6, ZZZ3, IPO8, TPMT, TYW2, BCL3, PHF3, GALNT4, PEX19, DDX10, CUL4B, PPIL4, PRKCI, NEK6, TSR2, IFT57, IFT54, WNT5A, SARNP, NSUN7, GK, ZFAND4, SGPP1, MPHOSPH10, VCPIP1, SIX4, SEPTIN7, PPA2, PDE6D, C11orf58, GID8, FBXW11, UBE2J1, CCDC7, BEND6, STAU1, SEC24B, MEIS2, TNPO1, AKIRIN1, TRMT2B, YAP1, TBC1D5, RBMX, MEAF6, NPL, LIN7A, PCCB, ADNP, MMP16, SRSF10, RAB9A, ABHD10, EIF5A2, BBS5, CWF19L2, LCA5L, SNAPIN, INPP5A, CDK14, PTP4A2, THOC7, CDC7, UTP23, HEBP2, TIAL1, INSYN2A, ELK4, NDUFS1, LSM11, FANCM, STXBP3, UBP1, MED14, ARFIP1, COX10, MED4, ABRAXAS2, STAG2, IFT52, MRPL35, PDE12, SPRED1, ATP6V1C1, HDGFL3, TMED10, FGF2, BNIP2, IFT46, HOPX, NOL4, TEFM, STAMBP, VAPA, CROT, SPOCK1, DYNLRB1, SNX2, CHRAC1, RIN2, YTHDF2, LIN28B, HSBP1, CNKSR2, YEATS4, FAM86B1, SLAIN2, CYP7B1, SFR1, TCF7, SPIRE1, SLC25A24, ZFP69B, STRBP, PDZD11, EMC2, KRAS, SNRPD3, CWC27, SCHIP1, AP3B1, LCORL, NDUFB7, CREM, SPIN1, RNMT, RNF38, ING1, BRIP1, ASB3, KRT19, WDR31, SOD1, METTL18, MRPL40, ABHD3, ARL8B, ZDHHC6, SIRT1, GDAP1L1, MAPK1IP1L, TERF2IP, HINT1, ZNF207, EPOP, RAD23B, METTL4, GCFC2, NDUFC2, RAB27B, AVL9, SINHCAF, ALKBH5, AMER2, ORC3, PKP4, MEX3C, YIPF5, IFNAR1, MARCKS, MSC, LIG4, CNTLN, PEA15, NUFIP2, PSMC6, SGMS1, RPE, HADH, CLCN3, CETN3, RPRD1B, C18orf21, MRPS17, ARMC10, GTF2A2, GPHN, SUV39H2, SLC25A40, ARMC1, RABL3, FER, TGM2, SPATS2L, SUCO, DCK, NECTIN3, HNRNPR, HPCAL4, ASRGL1, DPY30, DNAJC2, MCUR1, MRPL1, ANP32A, SOCS6, DDHD2, CREBL2, LGR4, MYCBP, TRMT10C, SOCS2, EHHADH, TRMT61B, NT5M, OXNAD1, NTAN1, DENR, PWWP2A, TRIM6, NSL1, MSANTD3-TMEFF1, YWHAE, CEP43, SDAD1, PDHX, GTF3A, SOCS5, DYNC2H1, TRAM1, AK5, PITX3, ZNF146, ZNF35, AGPS, GNAL, TADA3, NSMCE2, CAMSAP2, PDE3B, MAP4K5, THAP10, SLC12A8, GPAM, DIS3, GPR27, PCGF5, RRN3, MTREX, KLHL5, HIKESHI, PROSER1, LRRC40, ATP6V1A, NOL11, CPNE8, ROCK1, NT5C3A, COX18, CHTOP, RTN3, PDRG1, SGTA, HDAC9, CHURC1-FNTB, FAM114A2, PDSS2, NAA25, SLC25A51, CFAP20, CEP15, PMAIP1, MRPS9, DIAPH2, ISCA2, ZNF143, ALKBH8, SYNRG, CEP57L1, SERP1, C14orf119, CARNMT1, GEMIN6, DHX29, ZNF217, DYNLT3, TRAPPC13, MLF1, LARP1B, YWHAZ, HPCAL1, RUNX2, GALNT1, COX16, IBTK, CNBP, LIX1L, IRF2BPL, WDR89, PRELID2, ZNF326, ACAP2, MTPN, HOMER2, ZMYND11, CGRRF1, EXOC8, PDCD6IP, NSRP1, TRIM44, HCCS, PPID, UGP2, CEP44, VPS26A, GNPDA2, SORD, QSER1, SPIN4, GUF1, SHQ1, KLHL7, ZFP91, TEAD1, CCDC6, RNF6, ZNF765, ZNF714, PFKFB4, MTF1, BMP6, RPS27L, ATF3, PHACTR2, SUPT3H, MAPK6, B3GNT4, COPS4, PIP4P2, SHLD3, PIGBOS1, CTBS, BRCC3, HNRNPA3, RBM8A, DLG1, IDS, ZBTB11, RPL36AL, RFK, AS3MT, TGFB2, THUMPD1, LRRC57, BCAT1, LYRM1, CAB39, UBE2K, CCP110, EAF2, MBD4, MTIF2, NPTX1, DNM1L, ANKRD40, NBN, NEDD8, SIAH2, SELENOF, SGTB, PAPSS1, CNN3, LSM14A, EEF1B2, TMED5, HBS1L, RAB23, GOLT1B, PPP6C, ZSWIM6, TRIB2, RLIM, PGRMC1, TSLIG3B, ZNF57, RABGAP1L, PCLO, PSAT1, DPP8, DHX36, ZXDB, KBTBD8, ISY1-RAB43, GDAP2, ZNF430, LRRC34, CALM3, RABIF, MIF, RNF39, HILPDA, RAMAC, MTMR10, SMIM14, HDAC2, RNF8, SUGT1, ACP1, KCNIP4, SASS6, PLGRKT, CITED2, YME1L1, USP33, NME7, EXOC5, BROX, DIRAS1, PBX3, PDP1, WDR47, PTPDC1, ATXN10, PPP2R5E, NDUFAF5, FBXL20, KITLG, RFESD, TNIP1, NSDHL, CLOCK, RO60, PEBP1, CBLL1, UBE3A, NFXL1, TATDN3, TAF1D, MRPL19, MSH3, MLF2, PGRMC2, GABPB1, NDUFS5, CRLF3, TRDMT1, CAMTA1, LIN7C, ZNF804A, SLF1, ENAH, ATMIN, TXNDC9, PRPF40A, INTS13, MPV17L, PTMS, BCCIP, U2SURP, SLC18A2, ELOVL5, INAVA, ARL6IP6, VAT1L, CRNKL1, MTCL3, LSM12, TIGD2, NOB1, TAS2R14, RLIG1, BBS7, WDFY1, OSBPL8, TMEM200C, CMAS, CEP170, NPAT, PAQR3, TVP23A, RBM27, ZBTB21, BLTP3B, RIOK2, UBXN1, COIL, TATDN1, TIMMDC1, BPNT2, LRRCC1, POLR2B, APPL1, USP15, CBR4, PMCH, FAM20B, CYCS, NDUFS6, ABI1, RIBC2, FHIP2A, ANXA4, PPP1R15B, CSTF2T, RGS17, ASNSD1, CBX1, ABCD3, LSM6, ZNF639, XPNPEP3, AGFG1, RFC1, RCN2, DUS4L, RBBP6, HOXA7, PGGT1B, USP3, PTPRQ, SPOPL, SYAP1, DYRK4, DUSP11, PIGX, KCTD18, MRPL36, INTS12, TMEM70, NONO, MRPS6, ATP5IF1, SBNO1, VDAC2, SNRPB2, C17orf75, CAPRIN1, TTLL5, LYN, TDP2, IGLON5, MAP9, COA8, DNAJB4, THNSL1, SLC38A6, ARHGAP19, CEP120, VBP1, SEC24A, GTPBP10, SENP2, ELAC1, UBE2G1, RPGR, CDK2AP1, ZNF519, RNFT1, FBXO45, SUMO1, PLPBP, UBQLN2, DNAH11, BMPR2, CISD1, MMADHC, ACBD5, GSPT2, SMG7, YTHDC2, PHLPP2, TMA7, PCDH17, MARCHF1, FNIP1, ZUP1, VPS72, TRA2A, POC1B, ARK2N, C2orf76, EIF4E, RAP1GDS1, RWDD4, TTC7B, SMARCA5, CWC15, SEMA3A, BLOC1S6, CNTRL, FAM204A, DCAF7, PPP4R3A, CDC73, BEX4, UBE2V2, RCHY1, TMEM123, TAF5, CAPZA1, MYO6, TMEM60, SETD3, TSEN15, SEC11A, MRPS27, FBXO28, DYNC1I2, ARRDC3, AIMP1, HELB, ERBIN, SKA2, TP53RK, AFF4, ATP5PB, BPNT1, NUDT6, SMIM10, G3BP2, RBM34, FKBP1B, COQ7, SNRPN, POMZP3, SNX14, SPATA1, RTF2, UXT, THUMPD3, CNEP1R1, CCNC, CLDND1, FBXO3, SFMBT2, WDR35, DDX59, OSBPL9, KIAA1191, MARCHF8, XPOT, AKAP5, GLS, EIF3J, ZNF823, ATPSCKMT, MRPS11, GATB, ID2, DNAAF10, ALG10, RALB, NIFK, NAF1, TOMM5, PLEKHA3, OTUD6B, PDLIM5, TMA16, LBR, B4GALT6, DLAT, PDLIM3, CDKN2B, LRRC8B, SUPT20H, NDUFB3, EXOC1, ODAD2, CNIH1, DCAF12, GLRX, TAF4, C6orf62, CSDC2, STEAP1B, POC1B-GALNT4, LNP1, ZNF845, TAF2, NDUFA6, DICER1, AP3S1, ZNF488, TRAK2, ZNF267, RANBP6, SYPL1, TCEA1, CCDC51, PTCD2, PPP2R3C, GCA, SMAD2, COQ5, HMGN1, OPA1, HNRNPH3, ASXL3, ZNF518B, PPP1R42, YY1, ZNF697, PPHLN1, LYPLA1, SEC61G, AKR1B1, PSME3IP1, NUCKS1, APEX1, RTKN2, FSAF1, NXPH2, CLIC4, ANO4, SRSF3, CDC23, GOLM1, ODF2L, AMMECR1, BRD7, TOMM22, NDUFA12, SUZ12, MED9, MRPL32, ELOVL6, KLHL8, RAB38, PRR3, ALDH3A2, ZC3H14, ARHGEF38, NXT2, JPT1, CHMP5, PECR, SRP72, LEO1, RRP15, RPP14, EIF2AK1, TMSB15A, MTRF1L, GAREM2, DNAAF2, CUL3, SYT4, B3GALT9, SCOC, ZNF347, RNF139, IMPA1, FAM209A, GOLPH3, PARG, CD109, RDX, INIP, TCERG1, LSM3, SIAH1, DDI2, EEF1D, CDC40, DPH3, TOP2B, NR4A1, DCAF17, GLMN, PABPC1, PDCL, SIMC1, GANC, ZNF134, DACT1, NUB1, BTBD7, IDE, LURAP1L, C4orf46, HK2, GNA13, STOM, GTF2A1, GNAZ, C8orf48, DIMT1, LSM5, IER3IP1, ADH5, NPM1, GSKIP, CWC22, GRIP1, MRPS22, TDG, KRT10, GBP1, LMCD1, EFL1, TAFA5, RBAK-RBAKDN, ERGIC2, PHTF2, REEP5, TLK2, URI1, FANCE, GLRX5, UBE2V1, MORN4, SPOP, ZMAT2, SLC7A11, DDX3Y, C1D, ZNF23, LRATD1, YBX3, POLB, RALA, NR1D2, TFG, GXYLT1, TXNL4A, RIOK3, TENT5A, TOMM70, FAM32A, MYL12A, FBXO22, TFAM, LARP4, PBRM1, SLTM, TENT4B, ALDH9A1, CLINT1, NBDY, SNX10, FAM177A1, CDC27, RBM12, HSPB1, MYO1B, SMNDC1, SEPTIN2, NFATC3, FAM216A, DGKG, KIF2A, CBX3, AK4, BPGM, PARP11, TSPYL4, NDUFS4, CCAR1, SAP18, CTDSPL2, DTD2, RAD21, CHCHD1, PRELID3B, PRPF38A, DAZAP2, HIC2, ITGA4, YWHAG, LACTB2, GPR85, ARPIN, GCSH, TERF2, UTP11, CXXC5, PAPOLA, SMC5, ZNF682, TCFL5, HNRNPDL, CLDN12, MFSD2B, USP37, SNURF, OXTR, VAMP3, ZNF107, HSDL1, PPA1, ZNF362, FBXL3, SLC19A2, NDUFB10, RNGTT, ZNF281, FGF5, ANKUB1, ITPRIPL1, CDNF, MEMO1, MORN2, UBE2R2, LAMTOR2, ASF1A, PSMA4, DPCD, METTL21A, EIF2AK2, SF3B6, VAMP7, ZNF121, TIPRL, PRPF18, ZDHHC20, ZNF71, NSMCE1, BAG2, CCZ1, SPRTN, VPS4B, FEZ2, TNFRSF11B, CSNK2A1, LSM8, LAYN, NEDD8-MDP1, PP2D1, CDC5L, CD2AP, LARS1, ZNF766, LYPD1, ZNF827, LRRC58, GLO1, TMEM69, MRPL42, ACER3, HSD17B7, ACAT2, TRMO, TTC1, HNRNPLL, SEPTIN11, ZC3H15, NEDD1, GON7, ZBTB14, CRIPT, PTPN2, ZDHHC3, PGK1, PMF1-BGLAP, ROCK2, DEK, MCPH1, IL20RB, CYB5R5, ATP5MG, RALBP1, DPM1, MKKS, TMEM14C, SCAF8, SACS, DENND10, SKP2, CCDC82, DIABLO, EEIG2, HACE1, ATXN7L3B, ARHGAP29, UACA, AGA, BNIP3, NEGR1, ARAP2, AMZ2, TRA2B, STYX, ZNHIT3, HLF, SMIM15, GADD45GIP1, EBAG9, DSTN, SEPTIN10, SLC30A1, SYNJ2BP-COX16, MTAP, STX11, XTBD1, ARPP19, CHMP4B, TOPORS, MAP3K2, MEDAG, MRPS35, RIMS2, PDE10A, ZNF596, UBLCP1, RNF157, HPF1, STT3B, DNAJA2, ATP5MC3, EIF3C, CTCF, PALS1, OBI1, FDFT1, ATP6V0E1, CBFB, VPS29, CHCHD3, ATP6V0E2, SLC30A7, CIART, MRPS28, HAPSTR1, NRAS, KRR1, RNF149, UBE2N, CADM1, RP9, TAF12, MAPK8, RAD51B, SLC35A3, FUBP1, CBX5, FBXW2, SLC7A14, GLRX2, CYSTM1, MIX23, DCPH1, RNF5, FNIP2, RPL26L1, CCDC85A, IPO7, PAX3, SDHAF2, GPR137B, ASB14, QDPR, SNCA, ITCH, VTA1, SNAP29, NAA50, SNX12, HOOK3, MNS1, TRAPPC8, ZNF486, SPTY2D1, ZNF706, NFYC, RSPRY1, RAB5A, IL33R, QRSL1, ADSL, DYNLT2B, PABIR2, TLK1, COA3, G2E3, PRR16, MOB1A, TXLNG, TAX1BP1, PPTC7, MAPRE1, TMEM126B, SLC2A13, MAT2B, INAFM2, GPR180, TXNDC12, SUMO3, SACM1L, FBXO36, GAS2L3, MARCHF5, RPL22L1, RBBP9, FANCL, MAN2A1, MMGT1, SMN1, PPM1A, PRKAG2, RSL24D1, MED7, RAB13, ELOC, NUDT21, HLTF, USP12, SOWAHC, ZNF726, HHIP, SLC16A9, FERMT1, DCAF16, DYRK3, ETFA, CASP8AP2, THYN1, DNAJC8, VAPB, LMO2, SNIP1, ERI2, BASP1, PRORP, DARS1, RARS2, RPS15, MPHOSPH6, DUSP3, DOK6, EIF2S3, VTI1A, UQCRFS1, FUT8, DDX50, ZNF232, NEK4, TCF7L1, OSGEPL1, BAG4, CLNS1A, VMA21, SLU7, PPP6R3, RNF138, TMF1, TBL1X, C10orf88, VTI1B, ZCCHC8, MTX2, FAIM, COPS5, PCNP, GATA3, TRIM8, MAP3K20, PPP1R12A, SUPT4H1, DDX6, CTBP2, SPCS2, POLR2K, ZNF525, PPP2R2D, MRPL34, CPSF6, MAX, GRSF1, NME4, SLK, AVPI1, CHMP2B, LATS1, CENPC, GNG5, CMIP, UEVLD, CNOT7, COMMD8, GPR63, ATP6V1D, CCDC71L, CDK17, KAT6A, SMCHD1, RAB1A, PEDS1-UBE2V1, COMMD7, FBXO21, DNAJC7, TAF9, POLR3G, SEM1, TSLIG1, OSBPL11, SCFD1, MED18, CCNY, GFPT1, ULK4, CCDC138, TTC21B, PDGFA, ANP32E, GALK2, ZNF562, ZNF507, HIGD1A, ZNF736, JUN, NUP42, INTS8, TMEM68, BLZF1, TSPYL1, PFN2, GOLGA7, SBF2, CMPK1, P3H2, LIAS, EHBP1, UBA5, LLPH, NR1D1, HMGN4, CUX1
Column: elife-76649-supp1.xlsx-12_FILT-0_2-cluster-4-gene_name

Genes (1378): TSPAN33, CADM3, SLIT1, ZNF594, MAMSTR, CDADC1, NOVA1, POLR3D, CLIP4, CHODL, GDF11, SELENOW, PPP1R12B, KLF8, PAK5, TAC1, SF3B1, PRKX, CTDSPL, CFAP91, NKD1, A2M, SPDYE5, ALDH3B1, RASD2, IGBP1, TRIM71, ZDBF2, EPHA3, PCDHA8, CMPK2, TUBE1, LRRC39, SLC12A6, RAVER2, CYP46A1, KCNN2, RAB5B, H4C8, NCOA1, LOC730098, VMA22, TMEM51, PLEKHG4B, C11orf87, TOM1L1, STXBP5L, KY, ARHGEF6, SOSTDC1, PCDHA11, GSDME, ZSWIM5, TRMT9B, UFC1, ZNF397, RCN1, ART3, MTUS1, MDM4, MAST4, ZNF350, FAM171B, CCDC28B, CAMKV, TET2, ARX, ARHGEF3, SPRYD4, ZNF836, ACKR1, PITPNC1, CERT1, RAPH1, DENND11, AFMID, CTNNA2, C12orf76, AHCY, FAABTP, C1orf105, ABRA, CCDC146, EFCC1, GOLGA8A, RCSD1, ZNF583, GNAO1, CPS1, ZNF174, RAB40B, MYL10, CALCRL, ZNF577, COL24A1, POLI, PAK3, SERPINB1, CDC14A, ANKRD13A, BCORL1, ELAVL3, ANXA2R, HTATIP2, TRIM63, TSPAN18, TEF, SHPRH, ZFC3H1, EVL, DMXL2, ZNF540, TRMT10B, NCOA2, ENO4, PAFAH2, APOBEC2, TSHZ1, GRK3, CYLD, JPH1, GPX7, HACD4, PHF21A, ZSCAN16, KLHL20, PDE1A, ZNF638, RILPL1, TBC1D32, USP49, TMEM163, BID, ZCCHC12, CAV3, ZNF606, RAPGEF5, VPS37D, FHIT, ARHGAP6, APCDD1, BPTF, PTGES3L, SLITRK3, ZNF248, PCDHA6, ACVR2A, C6, ADGRB1, ATXN3, TNNI2, CLK4, HBP1, CYSLTR1, RBM39, TRAF3IP2, MRLN, APOBEC3G, DDN, RCAN2, ST6GALNAC2, RPL13, ODAD4, GMPR, RASL11B, SALL2, UBR2, CD36, SKIDA1, KIDINS220, RTL6, BTN2A2, CAMKMT, ZNF610, PPM1K, APLF, ZNF2, PRKAB2, TM2D1, NIN, SIM1, SERP2, PGM5, COQ9, HSD17B11, TPRG1, UQCRC2, NEDD4L, ADPRHL1, DYNC2I1, ZNF385A, RAB7B, ZC3H11A, HJV, CCDC69, SSPN, ANKRA2, PPP1R3C, SMARCA1, ZNF713, SCD, NAPB, TCEA3, AKR1C3, SIAE, RAB9B, SPAG7, CLDN10, FYN, SDHAF4, HLCS, PTPN21, REV3L, MYL1, EYA2, ZNF711, ARHGAP32, MAB21L1, SMPX, SCN1A, SLC46A3, NMNAT3, PRDM6, DZANK1, ZMYM6, PCDHA1, ADAMTSL3, SRSF8, ZSCAN2, MLC1, NOL3, SLC4A4, MYOT, OSTM1, SMIM26, SOX1, MITF, SENP7, MEX3A, AFAP1L2, VWA8, STBD1, ITPKB, TSPAN7, B3GALT5, CNGA3, GRIN2B, YPEL2, AKAP9, DNAL4, DOCK9, TBC1D30, ROBO2, ATRNL1, NHS, GJD2, IGF1, ZFP2, PAG1, STK32C, GABARAPL2, PTCHD1, GYS1, MAP1LC3C, ZNF155, EIF3F, EN1, KCNC1, TMEM100, TCAF2, CCDC30, ZNF189, IGFBP2, STON1, NEXN, GSTA4, GREB1, RASSF3, ZNF585A, MCTP2, GABARAP, GARNL3, CCDC192, RASSF5, C6orf163, PCDHA10, EEF1A2, ZNF558, PRR36, PRDX6, GHR, EML1, DEPTOR, DBT, ELF1, TOGARAM1, CTTNBP2, DENND4C, RTL9, ZNF221, ATP6V1G2, USP9Y, CHD9, TMEM254, SPATS2, RNF227, CLMN, ZNF790, RGCC, ZNF548, SOX6, CCDC14, MEGF10, CARD6, TNNI3K, TTC23, ZNF775, CYP39A1, TNNC2, LGI4, NFKBIA, NNAT, AGO3, CXCL6, GPR135, SH3BGR, COXFA4, KLHL41, PBX1, ADGRL3, TMTC1, EPCIP, RBL2, MAGI2, TMEM178B, SLC18B1, KCNC3, LGI2, CBFA2T3, SCN11A, OSBPL1A, FMO5, PDZRN4, RNF41, SPRY3, ZNF226, GPER1, PTN, SETD7, ZNF555, WNT7B, SEZ6L, CSMD1, TMEM186, ERICH1, CKB, LMBRD2, LGI1, ATP2B2, N4BP3, PDE7A, IGSF11, SUSD3, PAQR8, TNXB, NAPEPLD, OCEL1, HOXC5, NRXN2, PTK2B, H2BC5, ARHGAP35, ZMAT3, CLYBL, SLC44A1, TTC14, PCDHB4, BTRC, ZIC1, SLC1A3, NTRK3, ANK3, ZNF280B, ATOSA, COA5, ZSCAN31, FAM227A, ADH6, PKP2, ZNF774, ZNF320, AMOT, PRKCB, ZNF454, CD302, MTERF2, IRAG1, RPS19, IFI44, RBM4, VWDE, SOX7, PLEKHD1, VN1R1, PPP1R14A, MUSTN1, COX14, GHDC, KCNB1, ECRG4, CCDC54, ADRA2A, WT1, CBY1, FSIP2, ATP8A2, GALM, PCDHA7, YIPF6, GRM3, RNF144A, SLC25A23, GLCE, GRID2, HNMT, KREMEN1, PDGFD, LDLRAD3, MEIS1, SPEF2, SSBP2, SLC5A9, ZNF599, PJA1, DDIT4, CALB1, RFX4, PIK3R1, PCDHA3, RBFOX3, GAB2, SLC7A7, H2BC4, CRISPLD2, WSCD1, CPEB4, LRP2, MATN3, BAZ2B, CASP9, RNASEL, SLC2A12, PCMTD2, MACROD2, QPRT, IL20RA, VAX2, PCDHA5, COL19A1, PHYH, RNF125, KMO, C15orf61, BCKDHB, KCNJ4, ADGRL2, DECR1, TSHZ2, ARHGEF33, TKTL1, HIPK3, PCCA, NTN1, PATJ, TIA1, DES, RAB6B, ELAVL2, NCKAP1L, SUPT7L, ZNF449, BCL6, ZKSCAN7, DIP2B, ATP1B2, TCHP, SMTNL2, ANKRD6, PIK3R3, PPM1L, ARMCX6, CNOT8, RWDD2A, SLF2, VEGFD, KCTD12, EEF2, STAC2, SYBU, ATP5MC2, C9orf85, PABPC5, ARL10, KIF1B, GPC3, EBF3, SYCP2L, SLC40A1, ELAPOR2, TUT4, ASB4, KCND3, MDK, PGBD5, TBC1D4, TUBB2B, ARL4D, ANK1, ILRUN, EFNB3, SYNJ1, PLXNB3, HEXIM1, CERS6, TBX15, RNF146, VGLL2, SPSB4, GABBR2, FOXD3, MTARC2, C10orf71, KIF16B, DOCK11, RARB, FMO2, ARMCX1, MAML3, PCTP, XK, PMP22, ZNF571, CCNL1, FLRT3, CCDC92, HMBOX1, TDRD7, GOLGA6L9, MED28, MIEN1, BCL2, KCNJ10, NDST3, ARK2C, R3HDM2, ENPP4, CFAP126, HS3ST1, ZNF461, FAM13C, CDKL5, SPINK5, DISP1, SLC67A2, BKGD, CD28, SLC9B2, NBEA, REPS2, CSMD3, TP63, POPDC1, LY75-CD302, KCTD6, ZBED8, AQP1, PCDHAC2, DFFB, PCGF3, PCDHA12, FIG4, GNG7, ZNF283, GREM2, AGT, CTNND2, ARMC2, PCDHA4, CCDC177, CASP4, ZSCAN23, FAM110C, NCALD, ABCA10, HOXA1, FAM107A, ZHX2, PLEKHA4, HSPB8, TNRC6B, RFTN2, GLRB, ANKRD36B, FOXO6, NXPH4, JARID2, ZNF84, VPS13C, MPDZ, ANGPTL2, GIT2, MAF, GCNT2, KIF27, APBB2, CDH7, DPY19L2, OSBP, EFCAB6, JCAD, BRD2, SCARB2, SLC1A6, RARRES1, RALGAPA1, ZNF423, SAMD8, FAM13A, FUNDC2, UBN2, SAMHD1, RBPMS, ESR1, ZNF112, LIFR, MSRB2, ZFP3, MYOG, ZNF358, TNFSF4, ARNT, FOXA1, ACVR2B, TCP11L2, KLHL24, TMEM182, NOS3, PNPLA3, ADAMTS5, CHD6, F8, ATAD2B, DLG2, PIK3IP1, CXCL16, CDK18, RORB, FAM124A, PLPP1, ENPP2, TCIM, HSBP1L1, ZBTB8B, RACK1, TIGD7, RBFOX2, PLA2G4A, PREX1, PCDHB12, ATG14, APOL4, SPIN3, CFAP43, SIRT2, SNX18, CHD7, ZNF573, MAP6D1, ZNF512, CTSO, C1QTNF7, AGL, ZIC5, TNNT2, AKAP6, TMEM242, RRAGB, RBM20, KCNE5, HIBADH, WDR20, OSTN, GPRIN3, COX4I1, SERPINB9, DZIP1, GREB1L, TVP23C, WDR44, HSPB2, EMX2, CFI, NEURL1B, ZNF33B, NR4A3, LAD1, NLGN4X, USP30, ZSCAN1, FAM47E-STBD1, IFI44L, TENM1, PCDH1, ZNF354B, RAB3D, FILIP1, TTBK2, PCDHAC1, ZBED3, STAC3, ABLIM1, TMEM62, HOXA3, AKNA, TRIM5, ATXN7L1, PRRG1, ZFP28, ZNF852, TTC12, ZBTB18, MAPK4, STK39, TAB1, NAALAD2, CCDC152, WNK2, BRINP3, PFDN5, ITM2B, RIPPLY3, FBXW7, MKRN3, CTF1, SAP30L, PCDH18, ZNF605, EYA3, TMEFF2, MCEE, ENOX2, SCN3B, DNMT3B, RASL12, ZNF559, ARGLU1, SESN1, BIVM, RUFY3, CCDC174, RAG1, ZNF75A, ZNF33A, TANC2, SORL1, SNRNP35, NMI, IGDCC3, PCBP4, WNT3, CEND1, DCX, MYSM1, MAOB, NDST4, VPS13B, EPB41L3, TTC8, ADAM17, ZSWIM7, NDUFA3, KAZN, NDUFA13, EGR3, CLEC2D, INTU, DNALI1, LHFPL2, MON2, ATP8B4, APC, WIPF3, NACA, CDC14B, ZNF222, KANTR, LRRN2, RBFOX1, TMCC1, FPGT-TNNI3K, PLPPR1, CHPT1, MEX3B, SEMA3D, MTA3, PAIP2B, IP6K3, SH3YL1, LBX1, ZC3H12C, PKIG, ZSCAN30, ADGRF5, CBLB, GCK, FMOD, ZC3H12B, LONRF1, SOHLH2, IRX3, PBX2, KMT2C, CNTFR, FAT3, EPC1, EPN2, TP53INP1, SLC22A3, MB, LYST, PCDH7, PAMR1, UBE2QL1, CALML4, ST7L, FHL5, NANOS1, LMOD3, YIPF4, ZBTB7C, ECM2, NFIB, TSPAN13, DMTF1, NOP53, IGIP, ACACB, ZNF343, BBOF1, FABP3, RCBTB2, NMNAT1, FAM117A, ATF7IP2, MAP2K6, TLR3, GAB1, ETFDH, HSD17B4, KLHDC3, NMRK1, PLSCR4, PCBD2, USP2, PCDHA2, ITIH5, N4BP2L2, EFNA5, TARS3, UQCR11, MAPK10, SELENOP, GLI3, IFIT1, SHISA2, ZDHHC21, MEF2C, JMJD1C, GIGYF2, ADCY2, KCNN3, CACNG8, CACNA1D, NR1I3, ZNF233, CDH20, PRSS35, FAH, PLPP6, MFSD8, CENATAC, RIPOR2, GABRR1, STOX1, HES5, RPAIN, POU3F4, ANKRD2, ACSL5, LPXN, SMIM10L2A, ATP8A1, DYRK1B, C19orf47, CHCHD10, HSPB3, CC2D2A, CALHM5, ZNF334, TOP1MT, C17orf100, TPM2, TRIM55, ARID1B, WWOX, SALL4, ALG13, RNF150, RERG, CLIC2, PCMTD1, KCNS2, DNAJB9, SRGAP2B, ZNF554, FBLL1, TSTD2, FAM162B, EBF1, PTRHD1, ASH1L, SERPINE3, DMAC1, PARP15, FGD6, NLRC3, SHLD1, PPFIA4, DTX4, PKD2L2, ARHGEF9, FZD7, H2BC21, KLHL31, SQLE, MTURN, GGACT, PPP1R21, PLXDC2, STIMATE-MUSTN1, SMTNL1, TMTC2, PI15, MYF6, RSPH3, AACS, SOBP, RPAP2, ASB13, SYT17, ALDH1L1, DCLK1, CLHC1, TLDC2, KCNQ1, ST18, TBC1D8B, PTCH1, HENMT1, TMEM169, MAP7D2, KCTD16, DACT3, ITGB4, LNPEP, ZNF521, SPECC1, PRXL2A, TRAPPC2, CRYBG3, DNAJC12, UBE2H, ZNF235, ZNF490, GRIK2, CHST15, PSME1, EIF4EBP2, TOMM7, CNTN4, ZKSCAN5, PIAS1, RHOU, ZFYVE9, L3MBTL3, ATP1B4, KCNE3, KIAA0232, FBXO38, CEP19, POU2AF3, JAM2, IFT43, OTUD7A, MFSD6, SGCD, ZNF546, AKAP3, BLOC1S1, NRK, THRA, RAI2, CCDC141, ADD3, IL17RD, RNF170, MAP3K8, CAPS2, MASP1, NTNG2, IKZF4, NTPCR, PTGR3, FLRT1, SMIM10L2B, SECISBP2, MARK4, STMN2, ZNF471, NKD2, CASS4, PAAF1, COX6A2, CCDC68, PNMA8B, CDHR3, NPR3, FMNL2, ALDH6A1, DTNA, ZNF652, GNG4, IFIT2, ENAM, MAFA, SOX12, PLCB4, DNAJB5, FAM13B, EYA1, PLCXD2, MTARC1, TMBIM4, LRP6, UNC80, VSTM2L, AGO4, C15orf40, MRTFB, ANKEF1, HMGCR, ALKBH2, COBL, EYA4, HEYL, C12orf56, EIF4ENIF1, CACHD1, SERPINB6, KAT6B, CMTM1, TNNT3, HOXA4, MARCKSL1, NFAT5, ADH1B, HS3ST5, TBCK, AXIN2, PRLR, DGKE, TTC39C, SLC30A6, SATB1, FAM53B, GSTM3, ANKRD36, CYP2R1, LRP1B, HSPB7, RBM47, TTC3, PTPRZ1, NHLRC3, PNISR, DNMT3A, FLRT2, CPT2, SWT1, CNTN5, ZMAT4, PTPRN2, DUSP16, POU4F1, MCC, BBS9, ANK2, AKNAD1, DPYSL5, ARMCX3, FOXO1, PPM1E, PDHB, HOXC4, VAMP2, FGF9, GKAP1, STON1-GTF2A1L, KMT2A, GPX3, PLEKHA2, NFIA, PRKAR1B, PRKAA2, LDB2, EXOC4, KCNRG, ARPP21, ARHGAP21, ENTPD2, TFAP2A, TP53BP2, RBM24, PCDHA9, VIPR2, SNCAIP, SH3BP5, HERC4, IDH1, ERC2, CAPN6, HPSE, NR3C2, WNT2B, GUCY1B1, ZFAND3, TRAK1, RPE65, ATG4A, KCNT2, DCP1B, MAP3K15, ASTN1, KDM7A, ABHD12B, GYG1, ASB5, CREBZF, ABCA5, CALCOCO2, NFIL3, PEX11A, ADCYAP1R1, TMEM64, YBEY, PANK1, OTULINL, ACTR8, ZKSCAN2, PPP1R3D, ZMAT1, ZNF439, ADI1, GTF2I, GXYLT2, NXPH1, KIF21A, JHY, MAGI1, FAM181A, CPLANE1, RASAL2, ECHDC2, TMEM220, PTPRH, HCFC2, SGCB, SPIDR, ST8SIA5, INTS9, FOXJ1, NR2C1, SLCO4C1, UTY, ZNF432, PRKN, SCN3A, FRRS1L, NR6A1, TMEM38B, TXNIP, ZNF799, ZNF227, ZNF630, PPL, ASPRV1, DMRT2, LRRC28, ALDH5A1, MYOZ2, KDM3B, MRAS, ZNF383, SULT1C4, MMAB, SYT2, RAC2, ZNF846, AGTR2, THG1L, H1-2, RXRG, STS, LEPROT, ATAD1, SKAP2, CCDC136, LMOD2, ZNF10, CLCN5, HIP1, ANO1, EPHA4, RPL13A, IGF2, ZBED6, TRIL, FGD3, PARP9, ANXA9, EPSTI1, HS6ST3, CPEB3, TMT1A, PGCKA1, GDPD1, CSRP3, LRRC2, RASSF4, ACSS3, NCKAP5, LYRM9, NEBL, EPB41L4A, SEMA6D, TUBA8, NLGN1, AUTS2, PARD3B, ADPRM, HOXB3, MYO16, RBP1, MDH1, SUFU, ZBTB20, ARHGAP28, ZSWIM1, PCDHB9, GALNT5, ATM, CRABP2, RUNX1T1, SMDT1, ZCCHC14, LIMCH1, SPATA6, COX5B, BCLAF3, PUM1, TRIM13, ZFP90, PGBD4, LSAMP, SCN7A, EIF4A2, SCAND3, STARD5, ZNF568, EFCAB7, DNAH9, MBD5, MOB3B, IMPG2, TRIM6-TRIM34, ZNF234, MYO9A, CCDC32, LUC7L3, RFX5, MTSS1, OSR2, ZNF284, GASK1B, ITGB6, LRCH3, ABAT, GLDC, TRIM16, GPR62, BEND5, MANEA, ARL17A, SEPTIN4, AHI1, ORMDL1, KCNN1, LMLN, EGR1, MTTP, PEX12, TMEM255A, FBXL7, RGL1, ZNF224, ZIC3, PRDM10, FNDC4, NIM1K, GRIA4, IMMP2L, PPP1R9A, ZNF772, CKM, CAVIN4, CECR2, PRDM8, SERPINB12, ZNF385D, ZNF780B, PDE5A, ZNF550, EFCAB13, CCDC191, KCNMB3, ZNF793, FKBP5, HSPA1L, DUSP22, FANK1, RAPSN, ABHD18, LRIG2, PCDHA13, MLIP, TMEM132B, ZNF563, LYSMD1, KLHDC1, CCL20, GAMT, DHRS7C, MTMR1, TPD52L1, KIF6, RETREG1, C19orf12, PRKAR1A, SETD5, ZFP14, PPP1R3B, FGF6, ITPR1, MOK, PHLDB3, MSL3, NPHP1, ADGRV1
Column: elife-76649-supp1.xlsx-13_FILT-0_2-cluster-5-ensembl

Paper: PMC9377800 (part 3 of 8)
